Source: Rummagene, which extracts columns of genes from supplementary tables. Genes are given as human symbols even where the study used another organism, and not in the table's order.

Genes (10): HPRT1 PPARA SQSTM1 ESRRA MAP1LC3B BNIP3L PRKN PPIB NDUFA1 UQCRB
Column: ACEL-21-e13662-s002.xlsx-Taqman_probes-Gene_name
Caption: performed using TaqMan master mix (Thermo Fisher 4,369,510). TaqMan probes are listed in Table **S1**  Table S1  Click here for additional data file

Paper: PMC9381911
